Paper: PMC11908103
Gene lists read by software from the paper's tables and supplementary files (Rummagene). Names were converted to human gene symbols, whatever the organism studied; row order is not kept.

Column: 13046_2025_3354_MOESM3_ESM.xlsx-subnetworkomicnet_mirdown-Name2
Genes (1834): A1BG, AAR2, AASDHPPT, ABCC1, ABCC5, ABCF1, ABCF3, ABCG8, ABHD15, ABL1, ABL2, ACBD5, ACBD7, ACOT9, ACOX1, ACTB, ACTG1, ACTR1A, ADA2, ADAM17, ADAM9, ADAMTS14, ADGRG7, ADGRL2, ADH5, ADIRF, ADISSP, ADM, ADM2, ADSL, AFG2A, AGAP9, AGL, AGPAT5, AGTPBP1, AGTRAP, AHDC1, AHR, AJAP1, AK2, AKAP1, AKAP13, AKIRIN1, AKT1, ALDH5A1, ALDH6A1, ALDOA, ALDOC, ALG1, ALG9, ALX1, AMD1, ANAPC16, ANGPT2, ANGPT4, ANKMY1, ANKRD13B, ANKRD33B, ANKRD42, ANKRD52, ANKRD62, AP1B1, AP1S2, AP1S3, AP2S1, AP3M1, AP3S2, APEX1, APOBEC3C, APOBEC3F, APP, AQP6, AQR, ARF1, ARGFX, ARHGAP12, ARHGAP32, ARHGDIA, ARHGEF2, ARHGEF39, ARID1A, ARID3A, ARID3B, ARID5B, ARIH1, ARIH2, ARK2C, ARL5A, ARL5B, ARL5C, ARL6IP1, ARL8A, ARL8B, ARMH4, ARPC1A, ARPC5, ARPIN, ARPIN-AP3S2, ARPP19, ARRB2, ASB16, ASCL2, ASPA, ASPH, ASXL3, ATF3, ATF7IP, ATG12, ATG9A, ATL2, ATN1, ATP1B4, ATP2B1, ATP2B4, ATP5F1B, ATP5MC2, ATP5MF, ATP5MJ, ATP6AP1, ATP6V0A2, ATP6V0E1, ATP6V1E1, ATP8B2, ATXN1, ATXN3, ATXN7L3, AVL9, B3GALT5, B4GALNT4, B4GALT1, BACE2, BACH1, BAIAP2, BAK1, BANP, BARHL1, BARHL2, BAZ2B, BBC3, BBS5, BCAS4, BCCIP, BCL10, BCL2, BCL2L1, BCL2L12, BCL7A, BCLAF1, BICDL1, BIRC5, BKGD, BLOC1S2, BLOC1S4, BLOC1S5, BMAL2, BMP2K, BMP3, BMP7, BMP8A, BMPR1A, BNIP2, BPNT1, BPTF, BRCA1, BRD2, BRD4, BRIP1, BRMS1L, BRSK1, BRWD1, BTF3, BTG2, BTLA, BUB3, C11orf24, C11orf98, C17orf75, C1D, C1GALT1C1, C1orf50, C22orf39, C2orf15, C3, C6orf132, CA5B, CA6, CACNA1B, CACNA1H, CACNG2, CACUL1, CAD, CALM3, CAND1, CAPN15, CAPS, CAPZA1, CARD8, CASP2, CASS4, CASZ1, CBFA2T2, CBS, CBX3, CBX4, CBX6, CBX8, CCDC106, CCDC125, CCDC127, CCDC38, CCDC77, CCDC80, CCDC9B, CCL16, CCL22, CCL5, CCN1, CCNB1, CCND2, CCNE1, CCNE2, CCNF, CCNI, CCNY, CCPG1, CCR4, CCSER2, CCT6A, CD163L1, CD164, CD244, CD34, CD3G, CD55, CD81, CDC14B, CDC37L1, CDC45, CDC5L, CDC73, CDCP1, CDK15, CDK9, CDKN1A, CDKN2A, CDV3, CEACAM6, CEBPB, CEBPD, CEMIP2, CENPP, CEP162, CEP19, CEP20, CEP43, CEP57L1, CEP97, CERK, CERT1, CES2, CGNL1, CHAC1, CHD8, CHEK2, CHL1, CHMP1B, CHP1, CHST1, CHTF8, CIITA, CISD2, CISD3, CKAP4, CKS2, CLCC1, CLCN7, CLDN12, CLEC5A, CLIC4, CLIP4, CLMP, CLN8, CLSPN, CLSTN1, CLTC, CNBP, CNNM3, CNOT12, COASY, COBLL1, COIL, COL12A1, COL3A1, COL4A1, COL8A1, COL9A2, COPB2, COPS7A, COPZ1, COQ6, CORO1C, COX18, COX20, COX6B1, CPLANE2, CPM, CRCP, CREB1, CREB5, CREBRF, CREBZF, CRIM1, CRISPLD2, CRK, CRLF3, CSDE1, CSNK1A1, CSNK2A1, CSTB, CSTF2, CTDNEP1, CTNS, CTTN, CUX1, CXCL16, CYP20A1, CYP2B6, CYP2C19, CYP7B1, CYP8B1, CYTH2, DAG1, DAND5, DAZAP2, DCAF11, DCP1A, DCPH1, DCPS, DDIT4, DDX19A, DDX21, DDX24, DDX3X, DDX54, DDX55, DENND2C, DENND6B, DEPDC1, DFFA, DGKE, DHODH, DHX33, DIP2A, DISC1, DLL4, DLST, DLX5, DMAC2L, DMKN, DNAAF10, DNAH9, DNAJB9, DNAJC22, DNAL1, DNTTIP2, DOCK11, DOCK3, DPM2, DRAP1, DSN1, DST, DTX3L, DUSP19, DUSP2, DUSP28, DUSP3, DYNC1H1, DYRK1B, DYRK2, DYRK3, E2F3, E2F7, EAF1, EBNA1BP2, EDEM3, EDN1, EEF1A1, EEF2K, EFCAB11, EFCAB14, EFHD2, EGFR, EHD1, EHD4, EI24, EID2B, EIF1, EIF1AD, EIF1AX, EIF2B2, EIF2S3, EIF3D, EIF4E, EIF4EBP1, EIF4G1, EIF5AL1, ELAPOR1, ELAVL1, ELOB, ELOF1, ELOVL1, EMID1, EN1, ENO1, ENTPD5, ENTREP3, EP300, EPB41, EPB41L3, EPHA1, EPHA7, EPHB4, EPM2AIP1, EPN1, ERBB2, ERBB3, ERI3, ERMP1, ERP44, ERRFI1, ESCO2, ESF1, ESRP1, ESRP2, ESRRA, ETF1, ETNK2, ETV7, EVC, EVI5, EVI5L, EXO5, EXOSC2, EXPH5, F11R, FAABTP, FAAH, FADS6, FAHD1, FAM110B, FAM162A, FAM174B, FAM174C, FAM177A1, FAM234B, FAM241A, FAM3A, FAM8A1, FASLG, FAT3, FAXC, FBLN2, FBLN5, FBXL13, FBXL18, FBXO10, FBXO21, FBXO47, FBXO48, FBXW2, FBXW8, FCRL2, FDX1, FDXACB1, FECH, FEM1A, FERMT1, FGD6, FGF12, FHOD1, FKBP4, FKBP5, FKTN, FLCN, FLNB, FMC1-LUC7L2, FNBP1, FNBP1L, FNDC3B, FNIP1, FOCAD, FOSL2, FOXK1, FOXN2, FOXO3, FOXP4, FPR1, FRAT2, FRMD8, FRS2, FSTL3, FUS, FUT8, FZD2, FZD4, FZD7, G2E3, G6PC1, GABPB2, GABRB3, GALM, GALNT14, GALNT3, GAPDH, GAPVD1, GAS1, GBA2, GBF1, GCM1, GCNT3, GDE1, GDF11, GDPGP1, GFRA1, GGA3, GGCT, GGCX, GID4, GIGYF2, GJB1, GJB7, GJC1, GJD3, GLP2R, GLTP, GLUL, GM2A, GNAI2, GNG12, GNG4, GNL3L, GNPNAT1, GNPTAB, GNPTG, GNS, GOLGA1, GOLGA8A, GOLGA8B, GOLM2, GP5, GPALPP1, GPAT4, GPRASP3, GPRC5A, GPRIN1, GRHL1, GRID1, GRK2, GRPEL2, GSK3B, GSS, GTF2A1, GTF2F1, GTF3C6, GTPBP1, GTPBP3, GUCD1, GUF1, GXYLT2, H1-2, H1-4, H2AC11, H2AX, H2BC12, H2BC18, H2BC21, H2BC5, H3C15, HACE1, HASPIN, HAT1, HAUS3, HAUS8, HAVCR1, HAX1, HCAR1, HDAC2, HDAC4, HDAC5, HDAC7, HDAC8, HDGF, HECW2, HELZ, HERC1, HERPUD1, HES4, HHLA2, HIC2, HID1, HIPK1, HIPK2, HK2, HLA-DOA, HLA-E, HMGA1, HMGA2, HMGCLL1, HMGN2, HNRNPC, HNRNPF, HNRNPUL1, HOMER2, HOMEZ, HOXA13, HOXA7, HOXC4, HOXD1, HP1BP3, HPSE, HRH4, HS2ST1, HS3ST3B1, HSD17B12, HSDL1, HSP90AB1, HSP90B1, HSPA1B, HSPA6, HSPA8, HSPD1, HYCC2, HYOU1, IBA57, IDE, IDS, IER2, IER3, IER5, IFNAR1, IFNG, IFNLR1, IFRD2, IFTAP, IGDCC4, IGF1, IGF2R, IGFBP1, IHO1, IKZF2, IL17RB, IL1RN, IL5RA, ILF3, ILK, ILRUN, IMP4, IMPACT, INCENP, INSIG1, INSIG2, INTS10, INTS3, INTS4, INTS7, IP6K1, IPPK, IRAK1BP1, IREB2, IRF4, IRGQ, IRS2, IRX2, ITGA2, ITGA3, ITGAX, ITGB1, ITGB8, ITPRIPL2, JAK2, JAM2, JPH3, KANSL1, KANSL3, KATNAL1, KBTBD12, KCNE3, KCNE4, KCNK10, KCNK3, KCNK6, KCTD15, KCTD2, KDELR1, KDM6B, KIAA0232, KIAA0408, KIAA1586, KIAA1671, KIF1A, KIF21B, KIF3A, KIF3B, KIF6, KLF13, KLF2, KLHL15, KLHL21, KLHL24, KLHL27, KLHL28, KLHL30, KLHL38, KLK2, KMT2A, KMT2B, KMT2D, KMT5A, KNL1, KPNA2, KPNA3, KPNB1, KRR1, KRTAP5-9, L2HGDH, LAMB1, LAMC1, LARP1, LARP4B, LASP1, LAT2, LAX1, LBX2, LCOR, LDLR, LEPROT, LETM1, LFNG, LGALS8, LGSN, LHPP, LIF, LIFR, LILRA2, LILRA5, LIMD1, LIMS2, LIN28A, LIN28B, LINS1, LIPG, LIPH, LMNB1, LMNB2, LNPEP, LONRF2, LOXL2, LPAR2, LPCAT1, LPIN3, LPP, LRCH4, LRP11, LRRC27, LRRTM4, LSM4, LUC7L2, LYPLA1, LYRM1, LYRM4, LYZ, LZIC, MACC1, MACF1, MAD2L1, MAEA, MAGEF1, MAGI3, MAML3, MAN1C1, MAN2A1, MAP1B, MAP1LC3B, MAP2K4, MAP2K7, MAP3K1, MAP3K2, MAP3K9, MAPK14, MAPK6, MAPK8, MAPK8IP3, MAPKAPK5, MAPRE2, MARK2, MARVELD2, MASP1, MAST3, MAT1A, MAT2A, MBNL1, MCF2L2, MCL1, MCM5, MCM7, MCM8, MCM9, MCRIP1, MCUR1, MDH2, MDM2, MDM4, MED17, MED28, MED29, MEF2D, MEGF9, METTL14, METTL2B, MEX3A, MFGE8, MFHAS1, MGAT5, MGRN1, MICA, MICALL1, MICB, MID1IP1, MIDN, MIER2, MIER3, MIGA2, MINDY1, MINK1, MIX23, MKLN1, MKNK2, MLF2, MLN, MMAB, MMACHC, MMP11, MMP17, MMS22L, MNT, MOBP, MOCS3, MON1B, MORC2, MORN4, MPHOSPH8, MPL, MPLKIP, MPP2, MPZL3, MRI1, MRNIP, MRO, MRPL34, MRPL35, MRPL44, MRPL50, MRPS14, MRPS16, MRPS17, MRPS21, MRPS23, MRRF, MSANTD3, MSMO1, MT-ATP6, MT-CO1, MT-ND1, MT-ND4, MT-ND5, MT-ND6, MT1A, MTA1, MTA3, MTCH2, MTCL3, MTDH, MTF2, MTFR1, MTHFD1, MTHFD2, MTMR10, MTMR12, MTMR3, MTNAP1, MTOR, MTPAP, MTRF1L, MTUS1, MTX3, MUC1, MUL1, MXI1, MXRA7, MYADM, MYBL2, MYC, MYG1, MYLIP, MYLK3, MYO10, MYO18A, MYOM2, MYOZ3, MYPN, N4BP2L2, NAA30, NAA50, NABP1, NACC1, NAIF1, NANOS1, NANP, NAPEPLD, NARF, NASP, NAV1, NBEA, NBPF11, NCAPG2, NCBP3, NCEH1, NCKIPSD, NCOA3, NCR3LG1, NCS1, NDE1, NDEL1, NDRG1, NDRG3, NDUFAF3, NDUFB6, NDUFS7, NECAB3, NECAP1, NECTIN1, NEDD4L, NEGR1, NF2, NFASC, NFIX, NFKB2, NFYB, NGDN, NHERF1, NIBAN2, NID1, NIN, NIP7, NIPAL2, NISCH, NKAP, NKRF, NKX6-2, NLRP9, NMD3, NME2, NMNAT1, NNT, NOL9, NOLC1, NOM1, NONO, NOP16, NOS1AP, NPAP1, NPLOC4, NPM1, NPR1, NPTN, NPTXR, NR1D2, NR3C1, NRF1, NRGN, NRXN3, NSA2, NSD1, NSUN3, NT5C3A, NT5DC2, NT5DC3, NTRK3, NUCB1, NUDT19, NUFIP2, NUGGC, NUP155, NUP37, NUP42, NUS1, NUTM1, NWD1, NXT2, NYX, OCIAD2, ODAPH, OGT, OLR1, OMA1, OPA3, OPRK1, OPRL1, OR51E2, OR7D2, ORC4, ORC6, OSBPL9, OSMR, OSTM1, OTUB1, OTUB2, OTUD4, OTUD7B, OTULINL, PA2G4, PABPC1, PAK1, PAM, PANK1, PANK3, PANX1, PAPOLA, PAPOLG, PARD6B, PARL, PARP2, PATE2, PAX2, PBRM1, PBX2, PC, PCBP1, PCCB, PCDHB16, PCDHGB2, PCGF3, PCK1, PCNA, PCNP, PCP4L1, PCTP, PDCD10, PDCD4, PDCL3, PDE12, PDE4C, PDE4DIP, PDGFRA, PDIA3, PDK1, PDK3, PDP2, PDPK1, PDZD8, PDZRN4, PEA15, PEAK3, PEG10, PELP1, PER2, PFAS, PFKFB3, PFKM, PFKP, PGAM1, PGAM4, PGM3, PGPEP1, PGRMC1, PHACTR4, PHAF1, PHAX, PHF5A, PHF7, PHLDA1, PIGO, PIGW, PIK3CG, PIK3R1, PIM1, PITHD1, PJA2, PKM, PKNOX1, PLA2G2C, PLA2G4F, PLAA, PLAAT3, PLAC8, PLAGL2, PLCB1, PLCG2, PLCXD1, PLCXD3, PLEKHA2, PLEKHA8, PLEKHG5, PLEKHM2, PLPP4, PLPP6, PLS3, PLXDC1, PLXNA3, PLXND1, PMAIP1, PMPCA, PNMA8B, PNP, PNPLA3, PNPLA6, PNRC1, PODXL, POFUT2, POFUT4, POLDIP2, POLL, POLR2B, POLR2E, POLR3H, POLR3K, POMT2, POP5, PPARGC1A, PPARGC1B, PPIA, PPIAL4G, PPIB, PPIL4, PPIL6, PPM1K, PPP1R11, PPP1R12B, PPP1R15B, PPP1R37, PPP2CA, PPP2R2A, PPP2R5D, PPP2R5E, PPP6R3, PPY, PRC1, PRDM1, PRDM2, PREPL, PRICKLE1, PRKAA1, PRKX, PRMT2IP, PROK2, PRORP, PRPF38B, PRPF40A, PRPS1, PRPS1L1, PRR13, PRR14L, PRR27, PRRC2A, PRRC2B, PRSS16, PRSS8, PSAT1, PSD, PSD4, PSMD11, PSMD6, PSPC1, PTBP1, PTBP2, PTCD2, PTCHD3, PTDSS2, PTEN, PTGES3L, PTGR2, PTGR3, PTGS1, PTK6, PTMA, PTPN14, PTPN2, PTPN6, PTPRF, PTTG1, PUM2, PURB, PURG, PWP2, PXMP4, QSOX2, R3HDM4, RAB11B, RAB14, RAB19, RAB22A, RAB33B, RAB3D, RAB4A, RABAC1, RABGAP1L, RABL3, RAC1, RAD18, RAD23A, RAD23B, RAD50, RAD51, RAF1, RALBP1, RANBP2, RANBP3, RANBP6, RAP2B, RARA, RARS2, RASA4, RASGRP3, RB1, RBAK, RBBP8, RBM17, RBM22, RBM23, RBM28, RBM43, RBM48, RBMS2, RBPJL, RBSN, RC3H1, RCAN2, RCE1, RDH10, RDH11, RDH13, RECK, REEP3, REL, REPS1, RESF1, REST, RFFL, RFTN2, RGPD2, RGS17, RGS9BP, RHCG, RHD, RHOC, RHOQ, RILPL1, RIMS3, RIN3, RIT1, RLIM, RNASEH2B, RNASEL, RNF11, RNF125, RNF139, RNF185, RNF187, RNF2, RNF216, RNF6, RNPS1, ROBO1, RORA, RPL10, RPL18A, RPL23A, RPL28, RPL35A, RPL37, RPL41, RPL7L1, RPL8, RPL9, RPP40, RPRD2, RPS10, RPS15A, RPS2, RPS23, RPS27, RPS28, RPS4X, RPS5, RPS6KA4, RPS6KA5, RPS6KL1, RPS9, RREB1, RRM2, RRP1B, RRP36, RRP7A, RSBN1L, RTCB, RTL6, RTL8A, RTL8C, RTN2, RTP4, RUNX1, SACK1B, SACK1H, SACS, SALL1, SANBR, SAR1B, SAT1, SBK1, SBNO1, SCAI, SCAMP2, SCAMP4, SCARB2, SCARF1, SCD, SCD5, SCML2, SCN3B, SCO1, SCRG1, SDE2, SDHAF1, SEC14L3, SEC22C, SELENON, SELENOW, SEMA4B, SEMA4C, SENP5, SEPTIN14, SEPTIN8, SEPTIN9, SERF1A, SERF1B, SERP1, SETD1B, SETD3, SETX, SF3A1, SF3B3, SFPQ, SFT2D2, SFT2D3, SFTPB, SFXN2, SFXN3, SGMS1, SGO1, SGPL1, SGPP2, SH3BP5L, SHANK3, SHC4, SHCBP1, SHMT1, SHOC2, SIAE, SIGLEC14, SIGLEC9, SIKE1, SIN3A, SINHCAF, SIRT3, SIRT7, SIX1, SKI, SKIL, SLC10A6, SLC12A5, SLC12A8, SLC1A2, SLC1A5, SLC24A4, SLC25A15, SLC25A16, SLC25A32, SLC25A36, SLC25A43, SLC26A2, SLC27A1, SLC2A5, SLC30A10, SLC30A4, SLC30A7, SLC31A1, SLC33A1, SLC35B3, SLC35E2B, SLC35G1, SLC36A2, SLC38A2, SLC39A11, SLC40A1, SLC48A1, SLC4A2, SLC5A3, SLC5A5, SLC5A6, SLC67A2, SLC6A6, SLC7A2, SLC7A5, SLC9A7, SLFN11, SLFN12L, SLFN13, SLITRK5, SLX4, SMAD2, SMAD3, SMAD4, SMAD7, SMARCA5, SMARCAD1, SMARCD1, SMC2, SMC3, SMC4, SMC5, SMIM13, SMIM19, SMIM9, SMNDC1, SMS, SNAPC3, SNRPD1, SNTB2, SNX4, SNX8, SNX9, SOD2, SON, SOX12, SP1, SPATA2, SPATS2L, SPCS3, SPEF1, SPEM1, SPNS1, SPRED1, SPRTN, SPRY4, SPRYD4, SPTBN2, SQSTM1, SRCAP, SRGAP2, SRM, SRP54, SRRM2, SRSF1, SRSF11, SRSF2, SRSF7, SS18, SSBP2, SSR1, SSR3, ST3GAL5, STARD3NL, STAT2, STAT3, STAT5B, STEAP2, STIM1, STK32A, STK4, STMP1, STON2, STOX2, STRADB, STRIP2, STRN4, STX16, STX2, STX4, STX7, STYX, SUB1, SUMO2, SUN2, SUPT16H, SUPT7L, SV2B, SVOP, SYAP1, SYF2, SYNGR1, SYNGR2, SYNJ2BP, SYT7, TAB2, TACC2, TACO1, TACR3, TADA3, TAF11, TAF13, TAF8, TAGLN, TANGO2, TANK, TARDBP, TAS2R30, TASOR2, TAT, TATDN3, TBC1D1, TBC1D13, TBC1D24, TBCCD1, TBPL1, TCEANC2, TCF7L2, TCTN2, TDG, TDRKH, TEF, TERF1, TERF2, TESK2, TET3, TEX2, TFDP2, TFE3, TFF1, TFPI, TFRC, TGFB1, TGFBR2, TGIF1, TGS1, THAP2, THBS1, THRAP3, TIGAR, TIMCC, TIMM8A, TIMP3, TIPE1, TIPIN, TLCD2, TLCD5, TLNRD1, TLR5, TM6SF2, TMBIM6, TMC7, TMED10, TMED4, TMEM101, TMEM11, TMEM115, TMEM119, TMEM120B, TMEM127, TMEM145, TMEM154, TMEM169, TMEM170A, TMEM178B, TMEM184B, TMEM184C, TMEM254, TMEM33, TMEM41B, TMEM43, TMEM44, TMEM59, TMEM63C, TMEM91, TMPPE, TMPRSS12, TMTC3, TMUB1, TNFAIP3, TNFRSF10A, TNFRSF10B, TNFRSF13C, TNFRSF9, TNFSF10, TNNI1, TNPO2, TNPO3, TNRC18, TNRC6A, TNRC6B, TNS4, TOB1, TOP2A, TOR1AIP2, TOR1B, TOR2A, TOR4A, TP53, TP53INP1, TPGS2, TPI1, TPM3, TPM4, TPMT, TPP1, TPST2, TRAF1, TRAF6, TRAF7, TRAPPC2, TRIB1, TRIB2, TRIM28, TRIM41, TRIM45, TRIM6, TRIM72, TRMO, TRMT2A, TRMT2B, TRPM6, TRPS1, TRPV1, TRUB2, TSC22D2, TSC22D4, TSHZ1, TSLIG3A, TSNAX, TSPYL1, TSPYL6, TTC22, TTC39C, TTC9C, TTLL1, TTLL12, TUB, TUBB, TUBGCP5, TUFT1, TVP23C, TXNDC15, TXNIP, TXNL4B, TYRO3, U2AF2, UBE2B, UBE2D3, UBE2F, UBE2G2, UBE2H, UBE2L3, UBFD1, UBN2, UBR3, UBR7, UCHL5, UGGT1, ULBP3, ULK1, ULK2, UNC45A, UNK, UQCC3, UQCC6, UQCR11, UQCRB, URM1, USF3, USP1, USP10, USP22, USP37, USP5, USP6, UST, UTP11, UTP4, UTRN, VAC14, VAMP8, VANGL1, VANGL2, VCAM1, VEGFA, VENTX, VGLL4, VHLL, VPS18, VPS4A, VPS51, VPS53, WASF2, WBP2, WDR17, WDR45B, WDR5B, WDR73, WEE1, WEE2, WFDC8, WFIKKN2, WHAMM, WIPF2, WNK1, WNK3, WRAP53, WSCD2, WTAP, XPNPEP3, XPO1, XPR1, XTBD1, YAE1, YARS1, YES1, YIPF4, YOD1, YRDC, YWHAB, YWHAE, YWHAG, YWHAZ, YY1, ZBTB10, ZBTB18, ZBTB24, ZBTB3, ZBTB34, ZBTB45, ZBTB46, ZBTB5, ZBTB7A, ZBTB8B, ZC3H6, ZC3H8, ZCCHC14, ZCCHC4, ZDHHC18, ZDHHC24, ZDHHC9, ZEB1, ZEB2, ZFAND1, ZFAND4, ZFC3H1, ZFHX3, ZFP36L1, ZFP42, ZFX, ZIC5, ZKSCAN1, ZKSCAN8, ZMAT5, ZMIZ1, ZMYM2, ZMYND19, ZNF107, ZNF117, ZNF134, ZNF136, ZNF141, ZNF157, ZNF177, ZNF217, ZNF221, ZNF250, ZNF280C, ZNF317, ZNF347, ZNF35, ZNF383, ZNF385A, ZNF410, ZNF415, ZNF417, ZNF426, ZNF451, ZNF460, ZNF490, ZNF507, ZNF548, ZNF549, ZNF555, ZNF556, ZNF560, ZNF566, ZNF570, ZNF573, ZNF578, ZNF583, ZNF584, ZNF585B, ZNF587, ZNF608, ZNF609, ZNF619, ZNF641, ZNF655, ZNF664, ZNF669, ZNF678, ZNF695, ZNF716, ZNF726, ZNF747, ZNF749, ZNF766, ZNF772, ZNF776, ZNF787, ZNF793, ZNF799, ZNF805, ZNF835, ZNF843, ZNF850, ZNF860, ZNRF3, ZSCAN21, ZSCAN22, ZSWIM6, ZYG11A, ZYX, ZZEF1
